Paper: PMC4934789
Source: Rummagene, which extracts columns of genes from supplementary tables. Genes are given as human symbols even where the study used another organism, and not in the table's order.

Column: pone.0158655.s004.xlsx-mpiPSCs-Unnamed_0
Caption: **S3 File**  Predicted target genes of the miRNAs that were specifically differential expressed in the mpiPSCs and hpiPSCs.(XLSX)  Click here for additional data file
Genes (1980): INHBB, HSP90AA1, KIF5A, SERTAD2, EFNA3, TEP1, HPCAL1, POFUT2, CAB39, UBE2W, LMAN2L, MELTF, CYB5B, SPOCK1, CPLX1, ROBO2, CACNA2D4, GOLT1B, TBL1X, RBM15B, SPAG17, ZBTB24, HS6ST1, NONO, SEC62, UNC45B, DOCK1, CCDC102A, FGF2, ZXDA, RNF141, ENTREP2, FAM131A, SBK1, KLHL21, RARB, CXCL12, PLEK, ADIPOQ, PLP1, IPCEF1, NR3C2, CNIH3, VAMP3, MECP2, ZNF148, C6orf132, BIN1, TMEM25, PTPN11, EPHA5, CTDSPL, PNMA5, TOR1AIP2, MAPKAPK3, CAMK2B, SLC29A3, NFAM1, RBFOX1, CALM3, TANC2, ABCG1, MIER2, IP6K1, TPD52L2, CHMP1A, KCTD18, ZNF212, ANKH, STAT3, TAFA3, PDCD6IP, PEDS1, AP3D1, CNTF, RUNX3, RNF169, ARMC7, KLHL29, LMX1B, SNX16, CLXN, ZNF606, CCDC88A, NFE2L1, KLRD1, COX10, RFC2, MMP14, YES1, IRAK4, MINDY2, TSPAN11, S100A4, OPN4, TOMM22, NUFIP1, CD209, MYH11, RPS6KA3, HOXA3, PCGF3, C5orf47, DLG3, PTGER3, MIER3, ADAP2, ZMIZ2, JRKL, ZIC4, CALCR, PRKG1, ALDH5A1, NCAM1, CNN1, ATRN, SLC6A4, GPRC5B, RDH11, WDCP, S100A16, ASXL1, TNFRSF10B, ZNF441, STXBP3, MATCAP2, FIGN, ZMYM2, UBL3, LPCAT2, SERPINE2, ALDH3B2, CHRAC1, WDR47, MTMR3, SHISAL1, ST8SIA3, NOS1AP, CYP8B1, DNALI1, APAF1, TMSB4X, NXF2, SCN1B, CCND1, ADCY5, NFIC, BRWD1, PPP1R3D, MYO5B, EFHC1, MAP6D1, SDR42E1, ADAMTS5, GMEB2, SLC45A4, SLC52A3, PDPK1, AIF1L, TSPAN10, TET1, GPR12, SPRED1, SCN5A, ADGRG6, ZNF445, GTF3C3, PTPRT, DNAJC5, SLC35A3, ANTXR1, TAL1, SLC25A19, KLHL7, GTF2H2C, RS1, WNT5A, MXRA5, MAP3K20, ATP11A, SMPD1, LARP4B, WDR55, SUN2, POLR3H, TGIF2, PRKAR1A, NANOS1, CD164, ZBED1, SLC30A8, KIRREL1, RNF2, SKA3, RPP25, EBF2, MYT1L, NF1, ATRNL1, CLEC2B, ITPRIPL2, C12orf76, FGFRL1, KIAA1755, NHS, SPDYE3, AGAP1, LOX, N4BP3, PLCB1, KCNK2, CELF2, ST18, CERK, APPBP2, CBL, CD81, CAVIN2, FAM199X, STK17A, AGO4, SCD, FZD4, GNA15, CELF1, GLRB, VSIG4, CPM, ELFN2, GFRA1, ZBTB40, SPRY3, WSCD1, AKAP6, LPGAT1, VWA1, DRC8, MEIS2, EEF1A2, CORO1A, SNX22, RRAGD, AMD1, SLC4A4, TMED5, EZR, VASH1, ZBTB43, TOM1L2, TRANK1, POLM, URB2, REEP2, RASSF6, FAM53B, NOS1, ZNF41, ABHD2, SCARA3, SSX1, NET1, WWP2, PAX2, POP1, UBOX5, RBBP8, SLC15A2, FAM177A1, SLC25A1, TMEM63C, SESTD1, FUT1, TPD52L3, HMGXB4, DSC3, POLR1C, TNFSF11, ABCB10, STK16, FAM107B, ANKLE1, ZNF492, SOCS4, IGF1R, PLEKHA5, CSN1S1, PLXDC1, NCLN, GIMAP8, NAB1, NCOR2, C1orf21, SPTLC3, WDR6, ABCA2, DDX23, KIAA1958, RAX, CABYR, NRGN, RACGAP1, FN1, LGALSL, DCAF7, IL33R, TNPO1, ABCA1, SHISA2, AGRP, ST3GAL2, USP13, KCNQ5, GCM1, TNFRSF1B, MT1X, PNKD, CALML5, HDX, RNMT, AMER2, KLHL36, BEND4, PPARA, USP53, SLC6A19, MEN1, FOXQ1, SLC66A3, SSH1, MTAP, CHRNA4, RAB15, MID1, NRP2, ATXN7, MTM1, NFATC2, SEMA5B, RUNX2, GFOD2, PLAGL1, RUSC2, RBMXL1, LSS, MAP4, ALDH16A1, SMU1, LTBP2, MRI1, WAPL, DES, PIK3C2G, EZH1, ZNF483, HAP1, NPTX1, YWHAE, NAV1, ACTC1, SOCS6, ETS1, PKIA, PLSCR1, TTC9, DHRSX, SELENOT, EDAR, TRIOBP, ZNF850, NTN1, SYT2, ADAM11, MTMR1, TEC, UNC119B, TBC1D15, ADCY6, PGRMC2, ZNF215, ZMPSTE24, NRTN, PPM1B, GIPC1, CCDC150, AHCYL2, PLOD3, CTNNBIP1, METTL13, MYRIP, NEDD1, FSCN1, TRIM35, ZBTB2, MLLT6, GPI, PLEKHN1, SDE2, PKNOX1, KLF10, DPYSL5, BTBD9, CTIF, STMN1, MPIG6B, NAA60, SENP5, CEACAM7, BDKRB2, FRA10AC1, KCNK5, SLC38A2, ATP7B, ZMAT3, CBX5, ZFYVE27, BTN3A1, DDA1, ALX4, DLGAP4, TRIM36, RAB3IL1, DCLK3, FLYWCH1, DIO1, SLC6A2, MN1, PIP4P2, SYNGR1, THRB, ERAP2, ZFX, DNLZ, E2F3, UTP14C, GRSF1, VAMP2, PURB, SERTM1, SH2D5, ODF2L, CWC25, C1orf198, SDF2, PDE4B, TMC7, PRKACG, MTCL3, CAVIN4, APOLD1, GFRA2, ZNF385A, DAP, ADAMTSL1, CORO2B, DOK6, ZNF202, MRPL42, KDM3A, LRP6, TNRC18, ESRRG, SMC2, GUCY1A1, PCGF6, ABL1, KBTBD6, FYCO1, BAG5, UCHL1, BTG2, SLC6A3, PRSS12, ZNF45, EHD1, NSD2, DEPDC1, LHPP, SPSB1, CALCRL, PLRG1, CYTH4, STX3, PAFAH1B1, FKBP5, PPP1R3B, MRPL43, DUSP19, ADAMTS6, COL9A1, ATAD3C, LIFR, REM2, SRC, PHF2, SRGN, HGSNAT, RB1CC1, BBS1, EIF2AK2, UBE2L3, TSPAN9, USP25, ANTKMT, RGPD1, VCPIP1, LSM14B, NFASC, ARFGEF3, CEP170B, PFKFB4, TBXT, TMEM170B, SLC35D1, TNRC6B, ATG5, MRM2, SNAPC1, RNF186, THAP12, ABAT, PDCL, KIF21B, BSN, C1orf116, DLL4, PPP5C, ABHD13, ZNF587, CLYBL, IL11, FBXW8, GALNT1, ANKIB1, OTX1, SIGLEC1, DDR1, MYBL1, SERP1, DIRAS1, RAB11FIP5, UNC5B, TRIM54, HS2ST1, SERAC1, VAMP4, TBX3, C15orf40, C5orf22, IRF6, NEDD9, KLF5, IGDCC4, IRGQ, DISC1, PEX5L, PIN4, MTO1, DLGAP2, ZHX1, PIP4K2B, ROR2, ZNF770, KIAA0319, RILPL1, SPOPL, CILK1, TTC24, SSX2B, NPHS2, ARG2, ZNF33A, OTOGL, FLVCR2, RNF138, SLC9B2, GMDS, YTHDC1, RASA4, FASLG, MTR, SP2, OTUD3, MYO1D, STRN3, UCP3, CNOT11, HDDC2, GCNA, SOX11, TRARG1, PPP1CB, INO80, DLGAP1, GIT2, USP46, PDE12, NOM1, STX5, USF3, TP73, RPS6KA4, PDPN, DYRK2, ATP2B3, TKFC, NEURL1B, HES2, ARHGEF39, KIAA1549, TIAM1, IPPK, FAM32A, CEP85L, LMF1, ADAMTS17, TBC1D30, ECEL1, ERG, PIGR, RBFOX2, SLC7A8, AP4S1, RPL13A, CPEB2, ATP2B4, ARID4B, ZNF577, RASAL2, PLXNA2, KCNA2, TDRP, CDS2, SIPA1L3, IL6R, PRKX, SLC5A3, ELOVL4, TRAPPC2, NF2, PPP6R2, HACD3, KCNAB3, RPRD1A, ATP8B1, ZNF81, SPTBN4, TCF7, KLF7, ARL11, AMER3, SLC7A5, TMOD1, KMT2A, YAF2, TUB, ZNF772, CCNJ, FOXO3, CLCN7, NKX3-1, PALM2AKAP2, THBS2, ABI2, HOXB9, UQCC1, DTNA, RBSN, PDGFRB, SEMA3E, SCRN1, SPN, NAP1L1, SLC25A26, NR3C1, TUBB1, LUC7L3, BCAP29, MRO, IFNAR2, PDE4A, TNNI1, SERINC3, CARD8, SSX2, MYCT1, CORO2A, DAB2IP, KIF11, CEND1, ZNF84, NETO1, CAPRIN1, GCNT2, YIPF6, KLHL13, RPS29, NHERF2, EDA, GRM7, CERS3, IARS1, DNA2, UNC5A, SMAD4, CX3CL1, F7, UBE2H, PREPL, WDR72, PEX10, TTC39B, PRKACA, SLC36A2, BPNT2, GJA3, MBTD1, GFPT1, BMP3, DACH1, RB1, SCNN1G, CLEC16A, CD109, PDXK, DDX54, UHMK1, FAM76B, BMPR1B, LYPLA1, BCL10, FOXK2, PRP4K, ALPK3, MSL3, STAU1, DLG5, IKZF4, SGSM2, CAPZA2, KIF23, CCNB3, UBE2G1, CPSF7, A2M, FAM78A, RAB3B, POMT2, FAM219B, SLC35E2B, STK17B, VAPB, RUNX1T1, ZNF28, PLA2G12A, CTTN, KIAA0930, SMG5, SLC33A1, SLC6A8, TSPAN3, GNAI2, PLPPR5, RNF112, PLA1A, WDR3, KBTBD12, ARHGEF12, PTPDC1, CC2D1B, TYRO3, GTF2H2, CYB561A3, NGFR, SOX12, PCSK2, CYP7B1, NAA25, ECE1, SPATA2, TENT4A, PPP1R2, EDEM1, CDH19, FEZ2, LONRF2, SH3BP2, CTDSP1, ACHE, FAABTP, CYB5R5, POTEM, NCK2, NKX3-2, IL17RD, BAZ2A, FEM1A, PAQR3, TMEM64, EPN3, POU2AF1, WDR77, PPIL1, ZNF436, TUBB4A, ARL1, MASP1, METTL21A, CADM1, STC1, ATP11C, SUPT7L, NUDT4, PRRG1, SH3GL1, ENTPD1, CDIP1, S100A7A, SZT2, CYP4V2, COL4A4, SPRYD7, TMEM260, NEUROG2, GJA5, RYR2, FRMD3, NT5DC3, FOXD2, BLOC1S5, C1QL4, SFMBT2, APBB2, PLPPR4, CPLX2, NTF3, PPP1R3C, EIF2S1, GAREM2, SLC7A11, DPT, BDH1, TENM1, PPP1R9A, GCC2, PGM2L1, PACS1, ERF, INPP5B, TMCC1, PIGK, SLC7A6, FBXW11, PPAT, SPECC1L, VAT1L, LMBR1, ZNF614, ISCA1, OXTR, GPR132, RBMX, MED26, VCL, LRRC8B, ZNF780A, KCNIP3, NTNG2, RGS8, TMTC1, SCD5, OSBPL5, NRG2, ECPAS, SLC9A6, NUP50, TRUB1, RAPGEF1, MAPK8IP3, KIAA1549L, ELOVL2, ADAR, CLUH, HTRA1, RAPGEFL1, LRRC19, IQCJ-SCHIP1, SNX8, LPIN3, IL17RA, LZTS1, SLC38A4, PTP4A1, ERCC6, KCNA6, RSF1, TFPI, GAB3, PDZD4, DIO2, GNPNAT1, HRH4, MON2, MDM2, ZNF557, HCN1, TXNDC16, SCOC, MRAS, SH3PXD2B, SLC16A9, DRAM1, FZD3, NHLH1, C11orf87, SCUBE3, TBC1D24, RTF1, MTHFR, TRMT10A, CHST11, ADCY1, KCTD11, GFER, IPO5, LBR, ARID5B, SLC25A22, ISLR2, SMARCA5, STK10, FBXO45, NECTIN1, SAP18, PTGS2, SLC30A7, VDR, JADE1, TAB3, CLASP1, GINS4, ATP1B3, PRPS2, PRKAA2, GPANK1, SEC14L1, ATP13A3, ZFP36L1, KRT71, BARX2, TMEM26, SANBR, NFIX, EFNA5, RBM20, SMARCC1, TIPE1, RYK, CNEP1R1, SLC11A2, NTRK2, C10orf105, AJUBA, ZNRF2, BACE2, PLOD2, DNAL4, GRHL2, TMEM87A, COXFA4, KCTD12, SLC25A53, TUBGCP3, RTL10, ASAP1, RGMA, CASP2, LMTK1, EVL, CGNL1, ZNF135, TFE3, ADAMTSL3, EML6, NUP43, PRELP, GDAP2, ZNF23, ADH5, NKPD1, NEK6, SALL1, GPR156, MAB21L3, FOXN4, NALCN, CDC42SE1, ASPNAT, SFT2D3, ASAP2, WWP1, TNS1, ATP6V1G2, TNF, CARF, NSG1, CDON, SSX4, ADAM22, SH3BP5, BCL6, AGFG2, RHPN2, SERPINB2, SLC9A5, CLTC, JAKMIP3, PDE5A, ATCAY, TGFB1I1, IRF4, MED12L, PEX26, CCDC93, PKD2, BLOC1S3, ZC3HAV1, MFAP3, ATP9A, HMOX1, ICMT, WWC3, AP2A2, PPP2R2A, LRATD2, LCA5, ZNF213, MS4A7, DESI1, KCNJ15, PPP1R18, SLC7A2, NCF4, HIPK2, ADGRA1, TULP4, ELOVL6, ISY1, MIA3, GYS1, CMIP, IPO9, RAPGEF6, POLD3, HOXB3, ITSN1, ZNF48, LCOR, SLC9A8, ABCB9, EIF4EBP2, CLASP2, SIM1, CNPY3, NPTXR, OBSCN, NXF2B, ZBTB9, TK2, ANKRD13A, NIBAN1, ARHGEF3, LEPR, EPM2AIP1, ANKRD28, MRPS25, SIM2, GGNBP2, SPOCK2, SCN1A, OGDH, NEXMIF, DCUN1D4, ARSJ, ERC1, CDK12, CREB5, SLC8A3, XPO4, RNASEL, ADGRL4, PML, MAP3K2, TMEM178A, ARHGAP19, HMGA2, CUL3, FGFR2, TMEM167B, UBE4A, ZFP37, MYF6, FOXK1, MCM8, PADI2, SMAD9, LEPROT, EARS2, STK35, LYRM7, NR4A3, MMP25, SFRP5, NEUROD4, OTUB2, SNX27, HNRNPC, RGS2, NLN, SOHLH2, FOXO1, PAGE1, ACAP3, TWSG1, TPM3, PLCXD1, LAMP2, RNF7, TGFBR3, SURF4, EXTL1, MAFK, CREBL2, PLAG1, CREB1, APLP2, BRPF3, PABIR2, HIF3A, INPP5A, IQSEC2, TEF, VPS26C, COG3, IGF2, BRSK2, VSX2, DYNC1LI2, NKTR, SHOX2, NRCAM, COPS7B, RAB11FIP4, TBC1D25, SERPINF2, RRP1B, DNMT1, NUSAP1, PRND, SAR1B, CUL5, RBPMS, SLC1A7, SCN9A, KLF13, ASIC1, TPMT, PDE10A, ATG16L1, TMEM41A, DNAI4, NARS2, MAP3K4, TSPAN31, KDM7A, CPNE1, HDAC8, BGN, LPO, CDK17, TLK1, SOX3, ZC3H14, CNPY1, TRIQK, DGKG, DOLPP1, FBLN2, CAMK2N2, ZNF681, USP42, SELENOI, SGTB, PPP1R7, AKAP7, C4orf46, SSR1, FAXDC2, SLC60A1, LURAP1, FLNC, ARNT, SPIN4, SOX5, THAP2, CHRDL1, DENND1A, B4GALNT1, MYO1B, ACP3, CSNK1E, MTPN, CCDC170, VAC14, SNTB2, PHACTR2, PPM1A, USP40, ZRANB1, UPF1, SRSF8, FLT1, PIK3CD, STEAP4, WNK3, PRKCB, MBLAC2, HARS1, EPG5, CD80, RIMS4, ZYG11B, TPPP, KCNQ2, PTPN4, DYNLT3, SPRED2, NAT16, CHRNB1, PIK3R1, SLC46A1, GGA2, HBS1L, PRAF2, TRMT2B, ADAMTS2, GRIN2A, CDK5R1, DMWD, ATP8B3, CLVS1, CNOT4, KCNC1, MYO6, RSPH10B2, DSTYK, ZNF649, BMP6, B3GNT7, CNTN2, CPT1A, SOX6, KHNYN, FGFBP3, ZBTB10, C2CD2, DNAJC16, ZBTB3, BTLA, CRTC1, TET2, CSF1, IRX2, CADM3, PSAPL1, OAS3, YME1L1, CORO6, KRAS, PFN2, PSD2, ENTPD4, NECTIN2, ATXN3, OTUD7B, CLDN2, TMEM187, AQP4, EXOSC10, TREML2, JKAMP, CDC42BPB, PPARGC1B, TMEM106B, RNGTT, CD93, GTF2H1, HLTF, PPP2R5B, BCL11A, TFAP2C, ATP5PB, HSDL1, RAP2B, ATP2A2, MAU2, BFSP1, RASGRF2, MDM4, EFCAB14, CNTNAP5, NFKB1, FBXO22, H3-3B, HP1BP3, PSAP, SPCS2, MBNL1, PLIN4, C18orf63, LRP4, LRRC55, CCNG2, SLC17A9, RNF38, RTP1, TGFBR1, COL12A1, HBEGF, TCL1B, TFCP2L1, TAFA5, DIXDC1, NT5DC1, RALA, H6PD, XKR9, RHBDL3, RAB27B, ZNF92, TUT4, MAP2K4, DENND6A, MIDN, ZSCAN22, AMIGO2, CREB3L2, DUSP5, GNB1, TOMM20, STAT6, EBF4, ANKS6, KCNE5, LRRC15, TTL, H3-5, ATP2A3, SP3, TAB2, GABRB2, RFLNB, GINS1, KIF5C, CMTM4, SCN2B, SNCA, GATAD2B, MKI67, FOXP3, CDK6, TNFSF8, PAQR8, DACT1, PLA2G15, METTL9, RAB9B, ZMYM5, RPTOR, CITED2, TRIM37, FAM219A, GAS7, CENPN, JCAD, TMEM164, DDHD2, AGGF1, MEF2D, LRRC8A, ZNF555, GALNT2, ASH1L, NBL1, SMAD2, GPC1, BHLHE22, HPS4, PRPF4, STK40, CD44, GLYCTK, CNP, IL17A, TFRC, TMEM40, SIN3A, SEZ6L, FARP1, RFT1, SLC39A1, SGCD, PCBD1, EXOC5, TRIP11, PCDHB16, ZNHIT6, HUNK, GAN, ITPR1, GNL1, TMEM129, BCR, TPP2, RPS6KA2, OVOL1, MAPK1, PHF20, FNBP1, CACNA1A, BCL2, CAPN9, FCF1, CRAMP1, PHF20L1, GLS, GOPC, CNTNAP3B, ZNF562, MOCS1, ACVR1B, RPGRIP1L, SYP, PDK3, LRFN1, ZNF667, DUS2, SUSD6, GLUD1, SH3BGRL, RELL1, CLN8, LMNB2, CLIP2, MME, ZFPM2, VLDLR, B4GALT5, ZNF395, MAP3K5, MYOCD, ACSL4, RRAS, DDX53, ELP3, DNM2, SRGAP1, FOXM1, OPCML, UBR7, SIN3B, MAP3K13, BEGAIN, MKX, WDFY1, OPRL1, RAB7A, WNT3A, PRRT2, ANK1, NSUN5, LTN1, CTAGE1, MORF4L1, TMF1, TRPC5, PVR, KBTBD11, MAN1B1, ZCCHC2, KIAA0319L, TBC1D12, SLC25A24, HECTD3, SFRP4, ACSL6, KCNK9, LPP, ESCO2, TAB1, SRPK1, GATAD2A, PRDM12, PHKA2, NTN4, TMPO, QKI, SRSF6, RAB8B, MTURN, IL20RB, CASP3, CDC42EP3, SAMD9, SAMD12, TRAF3IP2, RMDN1, CCNYL1, ACACA, BBX, RBMS3, HCFC1, CSNK1D, SON, SLC1A2, RPL34, TAP2, IGF2BP1, TDO2, NPAP1, USP45, ZC3H7B, CHST4, N4BP1, MTUS1, DMPK, ZFP3, PRLR, SHPRH, HCN2, GFAP, PTPN9, EPB41L1, ADCY9, CAMK2G, NEDD4, IQSEC3, CCDC8, RGS16, FANCF, UVSSA, NUBPL, PLD4, C3orf18, NUDCD3, NR2F2, ABL2, BDNF, KCNH8, ITPKC, YARS2, ONECUT2, INO80D, SSX4B, PDZD8, ARHGAP35, COA4, MGAT5, SPON2, IL22RA2, TTYH3, IL36RN, BCL11B, PYHIN1, CREBRF, RIMKLB, MOB4, CCDC7, ZBTB18, BLK, IFT70A, MIDEAS, USH2A, GET4, CDC42SE2, NEDD4L, CACNA1E, FBN1, ANO2, XIAP, SLC6A1, METTL4, MAPK8, ELK4, POU2F2, SNX18, RCN3, ARMC8, RGS1, PCDH9, MAPK12, RPL32, POU4F2, ASCL1, CRIM1, KCNJ13, ZNRF3, PADI1, TMX3, SEMA5A, ZNF517, CNST, CDC50A, BHLHE40, RCSD1, DCTN4, PTCD1, SH3KBP1, HERC6, ATG7, PHKA1, F2RL1, RUFY3, MGRN1, NACC1, AQP2, KBTBD13, TBX5, FXR2, CACNA1C, KRIT1, MNT, MUC12, RAB35, SMIM3, FLRT2, RIN3, GEMIN8, ZNF43, MTMR6, SLC7A1, KCNJ1, ATG12, FAM111B, GABRG1, ATF6, SLC24A4, DELE1, IL6ST, VGLL4, ACOT13, KCND2, GALNT17, CCDC85A, PLAT, ADGRB1, ACOX1, CNOT6L, PRKAB1, TLN1, ARIH1, CALN1, TRERF1, F8A1, CCDC68, CRLF3, CBX6, CAPN5, SNX1, MYLK4, RABL3, XPNPEP3, SOWAHC, NLGN2, KLHL23, CTDSPL2, CDKN1A, TECPR2, ZNF780B, MYO7B, ACKR2, TSPAN5, CSNK1G1, LRCH2, CGGBP1, ABCG8, SEC14L2, ZNF502, KIF3A, ATP2C1, KANK1, RASSF1, FMR1, ZNF704, PGR, SDC2, GPM6A, EXOC4, SEC24B, TMEM120B, KLHL30, ZMYND11, TDG, CCDC50, CCNG1, SFTPB, ODF2, C14orf119, THSD4, GCC1, ZNF623, SRD5A1, BCL2L13, CD276, SLC19A1, PDK2, PRR14L, ZNF326, TMTC4, PCSK5, CAVIN1, GTPBP4, AUTS2, AMMECR1, LYPLA2, DRC4, TMEM109, SEL1L, FAIM2, IL18R1, ORAI2, KRT82, GXYLT1, LMLN, DCDC2, ABRAXAS2, PHLPP2, IBA57, WDR26, DAB2, BTN2A1, RFX1, NEK1, VPS53, PRTG, PTCD3, FAM131C, FAM91A1, RHBDF1, TLX1, TMEM150A, SCN2A, TMEM97, STX18, DICER1, SOX1, RORA, SLCO4C1, ZIC3, P2RX1, DRD1, NFIA, FOXL2NB, HPSE, RPL28, YWHAH, YWHAG, MAP3K7, FCGR3B, C1S, OGG1, FKBP9, SHOX, ENOX2, TFDP2, ARSK, TENT4B, TMEM204, GPC3, SYK, MPST, PLEKHA2, P2RY2, PA2G4, INSYN2A, NUCKS1, MMS22L, ELOA, CBFA2T2, FCHO2, ARSI, RIT1, LMTK2, NPTX2, IQSEC1, RAPH1, GNPTAB, TLE4, ADGRG5, ZMIZ1, ARFRP1, SLC9A2, SPIRE1, GBP5, CLCC1, PPIE, LYRM2, TBX1, SEMA6A, NCR3LG1, BEND3, ALDH7A1, CPEB4, PEX19, GTPBP10, C2CD4A, SYNJ1, PTBP1, TMEM184B, SLC22A15, SH3BP4, TGOLN2, PRIMA1, UBE2D3, RBBP5, ASTN1, SOD3, CXCL16, NMNAT2, MYD88, SIRT1, GOLGA3, MICB, PITPNA, AK4, TCF20, CMTM6, FNIP1, MAP2K2, PELI3, NFAT5, CLCN5, ZDHHC9, GCNT1, PDE3A, GPAT4, IFNAR1, TSC1, SKA1, PHF6, MKLN1, ZNF662, SCARA5, TTC28, KLF11, DTX3L, DSE, PROSER1, RPL10, MTDH, SNU13, TPD52, HYPK, WNT7B, RGPD6, EPHA7, KPNA4, NFKBIZ, ZDHHC15, TRIM4, PIK3R5, KLHL15, KCNMB1, CDH6, FOXP4, PHACTR4, LYNX1, ZNF154, ADNP, ATP6V0D2, TP53, MAPK8IP1, MICAL2, MDGA1, PIK3R3, SCARB2, TOR1A, AMOTL1, PDE4C, ZNF425, EZH2, FLOT2, CACNG8, DUSP8, MKRN2, VAT1, YRDC, VGLL1, LRATD1, SPECC1, CLCN4, PAPPA, NOTCH2, RANGAP1, SPATS2L, MSANTD1, CDHR3, CSRNP3, PRMT2, SNCB, RETREG2, FOXP1, NEK7, PRXL2B, USP15, ATP1A4, FKBP7, CD22, BRWD3, NR6A1, SUMF2, ZBTB46, MESD, OR51E1, ZNF516, TRIM13, PRKN, MAMDC2, INKA2, ARHGAP31, PDSS2, DGKZ, PLPBP, MEF2C, HDAC4, GINS3, ZFAND5, GIMAP6, KLHL32, CD200R1, TPCN1, EDEM3, GRIN1, SORT1, PLIN1, PRKCA, PCGF5, ZNF629, FBXO10, DYNAP, SLC6A6, GLRA3, MCMDC2, DNAJA4, CAPN15, MGAT5B, ZBTB39, LAMTOR3, RNF125, PDHA1, PI15, ATXN1, EFNB2, MAT1A, CHD6, CACNB4, FBN2, OSCAR, EPPIN, ZNF449, SDK2, SLCO2A1, EVC, DCPH1, SHC4, PGPEP1, LRP2BP, LENG8, OSBPL7, USP6NL, PHKB

Column: pone.0158655.s004.xlsx-hpiPSCs-ABL2
Caption: **S3 File**  Predicted target genes of the miRNAs that were specifically differential expressed in the mpiPSCs and hpiPSCs.(XLSX)  Click here for additional data file
Genes (1316): GATA2, RBM19, DTNA, USP31, RAD23B, EXOC5, RAB1A, CCND1, LRRFIP2, SOWAHC, BAG4, LIX1, HAPLN1, SLFN13, MSRB3, SPART, ZBTB2, RBL1, UBL3, SORCS1, PPP3R1, NR4A3, RAPGEFL1, VSIG10, CCNC, ATRN, N4BP1, CD84, TLK1, FCRL4, PFKM, FOXJ2, C21orf91, RAP1A, CLCN6, MAGEB16, DPY19L4, ZFR2, CERT1, MTMR9, ABRAXAS2, GADL1, PHF19, VANGL1, EFCAB5, TWF1, PIN4, PARD6B, PCDHB11, CLYBL, CDC42SE2, QPCTL, SLC39A13, BTN3A1, ATAD2, MASP1, TMEM43, ATXN7, MAP3K2, KLHL29, ERCC6, MYCN, ARHGAP19, PRKCA, DESI1, PHTF2, PCDHA3, PHF20, NFX1, IFNAR1, SPDYE3, CLEC5A, ADAM9, IFT74, DLL1, ELAPOR2, JCAD, OLA1, COMMD8, ARHGAP5, RETREG2, PAM, GNA12, ACTC1, PHF6, PCMT1, EYA1, DICER1, SKI, DUS2, SYNE1, PITHD1, C18orf63, SYT1, PLK2, PRDM10, GALNT7, SGMS1, RBFOX1, DGCR8, SAMTOR, MAK16, BRWD1, ESRRG, F3, ECE2, IPPK, FNIP1, ZNF148, TRIM59, SFT2D3, RNF103, OSGIN2, AGGF1, CLASRP, SNX11, RFK, PCLO, SHROOM3, MR1, CASP7, ABHD2, PCDH11X, ZNF107, E2F7, FZD3, LRATD1, KDM7A, RBM47, CYB561A3, TECPR2, CNOT4, KL, ILRUN, IRAK4, RCAN2, SVOP, BSN, CBX2, ABI3, ARMC8, PPP1R3B, IL6ST, SHOC2, SUMF1, NKX2-3, GLTP, RNF4, ZCCHC2, MFSD8, FBLN1, SUSD6, TIMM17A, APH1B, U2SURP, APOBEC4, DYNC1I1, MRPS14, PLEKHA2, LGI2, ATP1A2, GABRG1, PCDH8, TLE4, CALCRL, KIAA1191, SLC5A12, SLC9A2, SORL1, AKAP11, THAP2, ROBO2, TMUB2, CYYR1, COG3, DYNLT3, PCDHAC2, HDAC2, CEP85L, SEMA5A, FIBIN, TMPO, PLEK, LRPPRC, CYB561D1, KANK4, TNC, SLC7A1, PFN2, PLD1, MTFR1L, EVI5, IP6K3, GCNT2, CCSER2, KRABD4, APBB2, PGM2L1, P2RY14, TNFAIP1, SPTY2D1, KLF10, WEE1, IBA57, ZNF586, UBE3C, ZNF831, OPA3, ASH1L, ZBTB9, MAP7, NABP1, EIF4EBP2, MIDEAS, KIF5C, TRIM33, ANKH, MAFB, CUL2, ELL2, SPSB4, CC2D1B, LHFPL2, TBC1D9, FAM184A, PLEKHA5, AK4, DENND6A, SERBP1, ARL13A, ZNF609, GFPT1, NAP1L2, OTUB2, FZD6, PAFAH1B1, TSPAN5, RALGAPB, SLC5A3, MID1, C20orf202, FOSL1, ZXDA, AFG2A, WARS1, POLQ, COLGALT2, TAFA1, LRRC19, TGFBR2, TP53INP1, HECTD2, CPNE8, CTU1, RIC3, RGPD6, CCDC50, PROSER2, CRTC1, YWHAH, RBM4, BRD2, IRF1, GOLGA7, PRSS16, INHBB, IGF2BP3, SOCS5, SP3, ZBTB4, LAMP3, ATF3, RET, RDH10, MTDH, DPH6, RBM12, PRKG1, MAPK1, NEUROD6, TFAP2D, RHOBTB1, NFIB, AGTR2, GATD1, SNRNP48, DHTKD1, ARF4, SLC25A22, PEX5L, SLC36A1, MEGF9, RAG1, ZFP36L1, HNF1B, RNASEL, YWHAB, ZCCHC24, CEP44, YAF2, RC3H1, CLDN12, PRPH2, ZNF587, SH3BP2, MPZL2, VLDLR, PHACTR4, ANKIB1, UBE4A, PURB, RBM20, BTRC, TMEM267, CLCN4, HOXA10, LRRC27, FBXO32, DVL3, RAB9B, ZNF470, RAB3IP, SAR1B, GORASP2, MDGA1, SSR1, EDA, SZT2, KLF5, GATAD2B, MPV17L, YPEL2, TRIM67, USP45, SETDB2, SCN2B, JAZF1, MTCL3, ESR1, NECAP1, PIKFYVE, KCND2, MMACHC, WDR5B, HIPK3, ATP1B4, MCC, STK35, SLC17A6, SGK1, CRLS1, CDK17, RAB11FIP1, MCFD2, THAP9, RBL2, RAB11A, STX12, ARHGAP32, MAST4, RAB6A, WWC1, ADAMTS19, TRA2B, SUZ12, MSTO1, SIK1, CDC23, CPEB2, COL11A1, SALL1, IQSEC3, COL4A4, CCDC6, SRSF12, PCDHA4, TRIP11, HTT, SUCO, PPP2R1B, TFCP2L1, ZNF37A, PCDHA1, GIN1, SLC7A2, IFITM10, MRFAP1, FSTL4, PTCH1, MNT, GRM5, RB1, USP7, KCTD12, SLC9A6, BCAT1, VCL, BEND4, DDAH1, TNPO1, SLC12A5, CSMD1, ZNF280D, C9orf40, RRM2, EEIG1, CALN1, FASLG, IKZF1, ORMDL3, FOXL2, FMR1, FZD1, PRKAB2, ERBB3, OPHN1, PCDH9, HAUS3, CACNA1I, GTPBP10, TRIM35, SETD7, RNF125, PLPP1, TENM4, MALT1, PLEKHF2, MKNK1, TMEM87B, OGFOD3, RASSF8, RIMBP2, SHROOM4, PLAG1, ZNF280B, ZNFX1, ISL1, BORCS6, MAFG, SPRYD4, SGPP1, ANKRD12, CDKN1A, CPD, DPP10, UBE2V1, CDKL4, C5orf47, PLPP6, MBP, CCNJ, CDC14B, CCDC28A, CRIM1, EDEM1, ATP8B1, DENND5B, ZNHIT6, RCOR3, CD2AP, MLC1, SCARA5, H3-5, FCRL2, BACE1, C11orf87, ZFHX4, CCDC137, ZFP91, UPF3A, CAVIN4, ANKRD28, RAB27B, VSIR, SMURF1, PTCD3, UNC119B, ZFP37, GNG4, SLITRK1, POLR1F, STX1A, PUM2, AR, TRPV6, APLN, PDE5A, OTULIN, SKAP1, SGTB, PPP3CA, ARFIP1, SLC13A1, COL12A1, SHTN1, SOWAHB, TFAP4, LRP6, BTG2, ASAH1, DCP2, FUT3, NUAK2, TEAD1, DCC, TMEM237, SLC1A2, IGSF11, GCC2, RAB22A, PTPRT, TNRC6A, BTLA, EIF2B2, PPP4C, CPSF7, ARID5B, ARHGAP21, BTG3, VAPB, IRF4, FHL2, GCA, TRMT10A, ACTR8, INPP5F, GIMAP6, TMSB4Y, RRAGD, NFE2L1, NUFIP2, PRSS12, CXCL6, GBF1, ARAP2, CCDC93, CLIC4, HRH4, DCX, WASF3, ST8SIA2, MLEC, BTBD7, TGIF2, DEPDC5, ATG12, TRAPPC10, KLHL15, BCL2L2, ZDHHC16, FCHSD1, ZNF445, YTHDC1, SPRY3, HYCC1, PCDHA13, GLG1, RBPJ, CDCP1, PTGER3, EFR3A, CAPZA2, PIP4P2, ARFGEF3, FOXL1, HIF1A, FOXK2, ARL4A, ASPNAT, KDSR, VAT1, SLC25A42, TFAP2A, BTN3A2, EREG, CAPRIN1, RLF, TBL1X, SGCA, ISCA1, PCDHA6, SMAD2, PSMC2, SETD3, ABCF1, PRR16, KPNA3, TET3, TTC14, GAREM1, CD69, LIMK1, POPDC1, SLU7, MTCL2, TIMP2, PGAP6, HS2ST1, ETV1, WWC2, FKBP4, FOXK1, ATXN3, ARHGAP35, TPPP, PELI1, MYLK, KRTAP9-4, CLCN5, MAP3K20, CHEK1, SLC11A2, ELL, RNF38, CNTNAP3B, XRN1, PKD2, HACD2, CREBRF, AMIGO2, PCOLCE2, ELOVL6, ABCD4, ODR4, TBL1XR1, MRPS2, CHKA, XPNPEP3, CAMK2N1, NR2C1, PLS1, CNTN5, INO80, NRBP1, ARK2N, PTPN4, SACM1L, CYP4F3, SNTB2, SURF4, ACOX1, ZNF566, SUDS3, TAF5L, MAPK14, SP1, NIPA1, SS18, NR4A2, KIF3A, AFF2, SERP1, YRDC, DTX3L, AGAP1, PARP8, WDR7, SV2B, IFIT2, SESN1, TMOD2, TMEM260, PAIP2B, CYP4F2, TUB, GRSF1, FZD4, TMEM170B, PGPEP1, STK38L, RCC1, HOOK3, LHX8, ODF2L, SLC7A11, CASP8, UBE2K, KCTD18, ZNF493, GPR55, ATXN10, PKDCC, ARRDC3, TERF2, SHOX, MYO5B, SLC16A12, RBPMS2, DMKN, PRDM4, MTCH2, INTS2, TPM3, DSCAML1, ERC1, FBXO28, PTPN3, RBBP9, CX3CR1, CASZ1, ESS2, ATF6, DSC2, FGL2, CREBZF, FN3K, FBN1, ANKRD55, TMEM100, FBLN2, ATG14, PDLIM4, TMEM167A, CCNG2, RBSN, C12orf76, PPARA, PPP1R2, ZIC2, SAMD5, GASK1B, DNAJC27, ERICH3, TMEM255A, FNDC3B, NSF, DOLPP1, TM4SF18, AXL, INPP1, RCCD1, SLC25A53, NFKBIZ, CACNB4, CYBRD1, PLCXD3, TCAF1, ELOVL2, XDH, MCHR2, ZNF577, CROT, SLC41A1, GABBR2, HLF, TAOK1, ZNF146, CD80, DIXDC1, CEP57, CSGALNACT1, LTO1, SIAH1, SYT13, ATP2C1, GNAO1, OSTM1, PCDHA8, RANBP10, LDLR, RGS3, NCS1, EIF4G2, SNX13, SLA, ZWINT, SOX4, FBXO39, NOS1, TXNIP, RACGAP1, SLC25A35, PAPPA, SMARCA5, TNFRSF21, MIPOL1, GBP4, SCOC, TGFBR1, RPA2, VRK2, LRRC45, GLRX, KIF21B, ACADSB, ABCB9, SLC16A1, N4BP2, RSBN1, CHAF1A, CD164, CABLES2, ETNK1, MMP2, ENTPD4, USP15, NKX3-1, GPR82, SAR1A, NFIA, EID2B, RAB6B, IHH, EMCN, HOXB5, MOB3B, SOCS6, FAM177A1, IGF2BP2, HEPHL1, KDELR1, DIP2A, GGA3, MBD2, PKN2, MSH2, PHKA1, JAK1, UBR1, PLXNA2, MIER3, BMP3, MGAT3, BLOC1S6, KRTAP9-8, COPS2, MYRIP, CD40, MTURN, YTHDF3, OTUD3, TMEM182, GABARAPL1, RAVER2, DDX51, TAF5, SERF1B, NCOA3, DCAF7, ZBTB39, TCEANC2, CDS1, PCMTD1, PTPN22, TMF1, PXDN, TRIM22, PGR, GOSR1, NRIP3, CNEP1R1, GLUD2, PALS1, PBX3, C1orf21, NEFH, CSDE1, TNNI1, GPM6B, NF2, C1QTNF7, TPD52, MOAP1, MEOX2, MMAA, DNAJB12, ZNF681, SLITRK4, SLC4A10, CDC40, FOXQ1, USP25, CMPK1, CCNJL, RNF141, HMGA2, SMOC2, TLCD4, CRK, COL24A1, S100A7A, ZNF329, NEXMIF, RSPO1, ARL4C, SRR, MN1, HIPK2, SHC4, GOLGA1, MYB, NFS1, PCDHA12, INSR, DCUN1D1, CCDC89, POLD3, PRTG, RUNX1, PATJ, GABRA4, DSTYK, RABEP1, CEACAM6, PLEKHG7, VEGFC, SIKE1, PLA2G15, AHCYL2, REEP5, POU2F3, PCDHAC1, ALDH18A1, CACNA1D, MRAS, CHST3, EPG5, SCN9A, UBE2B, SLC38A2, PPM1A, CLSTN1, ZNF780B, METTL9, ATP6V1C1, ZDHHC22, MFHAS1, GOLM1, SRPRA, OBI1, PHETA1, KIT, SHANK2, EFCAB14, CREB5, CHML, EXOC8, MYO5A, PRKX, PKHD1, C2CD4A, STRN3, APPL1, IPO9, MINDY2, CNOT6L, TBC1D15, WAPL, PPP6C, CPNE1, FBXL5, ZFAND1, STXBP1, SLC7A5, RETREG3, SLX4, CAMK1D, SLC2A2, AGO4, MGAT4A, TULP4, NAA15, C3orf70, NIBAN1, ENPP3, TBC1D8B, NSG1, TVP23B, RNF2, NBEA, SEC24A, MCOLN2, CDK6, AMMECR1, PDK3, BUB3, ISLR2, VPS53, LRRC10, PCDHA5, AFMID, EBI3, KCTD2, PPP1R11, GRIK3, PIP4P1, ASCL4, DMP1, WIPI1, NUTM2G, CACUL1, TASP1, NDFIP1, PDS5B, PIK3R1, KLF4, RNF144A, SH3BGRL2, SLC30A7, BMI1, KANSL1L, RNGTT, UBE2W, MED26, KPNA4, XYLT1, GALNT15, PCDH11Y, PTPRR, GHR, LCA5, ONECUT2, MAN2A1, CCNE1, DMRTA2, RUNX1T1, DCAF10, MDFIC, UHMK1, CEACAM1, MACC1, LRP2BP, NWD1, SP100, DENND1B, PDCD6IP, LRRC55, ENTPD1, ITGA5, RGS4, GLIS3, PID1, TRARG1, TTC9, ELAVL2, SCN3A, IYD, SRRM4, TMEM25, FAM174B, GIGYF2, MTMR3, CTSK, SNX4, EPHA5, NUS1, BCL11A, SUSD1, SYPL1, RASL11B, ULK1, GSE1, GRIN2D, USP22, ZNF667, FBXW7, SERTAD2, BDNF, CTSS, TMEM123, SPRYD3, PPM1H, RGL1, SMAD5, GARIN6, AFTPH, MLXIP, KAT6A, CTPS2, SPN, LASP1, TOB1, LRP2, PTH, NEBL, SGPL1, SYT4, NAA50, FAM47E-STBD1, NRAS, PIGM, KLHL27, ST3GAL5, BCL2, CBL, KMT2A, TMC8, CCNT2, SNX18, H2BC21, CLDN18, OTUD7B, STXBP3, UTP14C, NGFR, NSMF, TARS3, RORA, ZNF236, LRRN4CL, KCNJ10, PCDHA2, PTER, HAUS8, PHLPP1, GLRA1, SAMD4A, REST, PAX6, EN2, TAGAP, WDR36, ZIC1, BAG1, ZNF510, TTC39C, SCN2A, ZNF557, ADAMTS17, FGFR1, ANKRD40, RAD21, TBC1D30, BCAS1, IP6K1, SLC46A3, LHPP, WBP2NL, KIAA1549, XPO7, TNFSF11, YPEL1, PDE10A, CEP126, AWAT2, STEAP2, NCOR1, MATCAP2, CCT3, GFAP, CCSAP, DPYSL5, KIAA1549L, ZMAT3, ASB1, SH3GLB1, ZMYM2, GINS4, HUS1, SOAT1, PCDHA7, SERF1A, KALRN, SIGLEC10, PCDHA10, SGCD, SSU72, TEF, CENPN, WNK3, CREBBP, NETO1, FERMT1, ARID4B, CXADR, CEP76, RAB3B, ITPRID2, MAN2A2, KBTBD2, RAB23, RAB10, RLIM, MSL2, AMD1, GOPC, TRIM6, BAZ1A, UCP3, LAMP2, ALDH4A1, HDAC9, TM2D2, ADGRE2, PEDS1-UBE2V1, MYO1B, MYCT1, KPRP, KBTBD11, COX20, SSX2IP, DNAJC16, BPNT2, ST8SIA3, KIF21A, MDM4, SLC8A1, SWAP70, SPIN1, DNAJC5, QKI, DMPK, PAFAH1B2, WDR82, KLC4, TGFBR3, CFL2, TENT4B, BCL11B, TMT1A, PTGR2, DGKE, KRTAP9-3, FREM2, LCOR, NUDT21, ARMH3, ANKS6, SAMD8, SPTLC2, ENPP1, C2orf69, PPARGC1B, SLC6A17, WDR44, RTL10, ITPRIPL2, B4GALT1, RNF128, NEUROG1, FGD6, KRTAP9-2, RAB2A, ARHGAP12, CREB1, AP1G1, POU2F1, PSAT1, CSF1, GADD45G, FBXW11, UBN2, CYBB, SMAD7, RFT1, NOX4, TMPRSS15, CMTM4, EZH1, GPD1L, ANGPT2, TMEM64, KLF9, CPNE3, ABCA1, ELK4, SKA3, KHDRBS2, FAM91A1, ZDHHC15, BMPR2, PDGFRA, LRRC57, DISC1, C2CD2, GUCY1A1, REPS2, NECTIN1, EEF1AKMT3, RNF24, GOLGA3, SOD2, GJA1, FOXO3, ZNF320, POGLUT1, ADCY2, TMCC1, ITGA2, SLC12A2, SMPD1, KCNK1, SGK3, PAQR3, PPP1CB, PDPN, WNT3A, PLEKHA8, MKLN1, LIN28B, GPR83, S1PR3, CLDN2, OCRL, PRLR, SCD, H3-3B, CYP26B1, SAMD12, PTPRO, ATP2B4, TBC1D24, CASC3, GRK3, SH3RF1, CSRNP3, FAM117B, PWWP3B, ADAMTS5, EGLN3, VCP, SDK2, FAM219B, SNRPB2, MOCS1, KDM4C
